Gene lists read by software from the paper's tables and supplementary files (Rummagene). Names were converted to human gene symbols, whatever the organism studied; row order is not kept.

Genes (11): WFS1 GATA4 MNX1 RFX6 GLIS3 NEUROD1 FOXP3 IER3IP1 PAX6 GATA6 EIF2AK3
Column: bjmg-23-005.nxml--Gene_Mutation
Caption: Mutations in syndromic neonatal diabetes mellitusSCL2A2 (GLUT2)SCL19A2RFX6GATA6GATA4GLIS3NEURG3NEUROD1PAX6MNX1MNX2-2PTF1EIF2AK3IER3IP1FOXP3WFS1

Paper: PMC8009572
